Paper: PMC4217527
Source: Rummagene, which extracts columns of genes from supplementary tables. Genes are given as human symbols even where the study used another organism, and not in the table's order.

Column: NIHMS625854-supplement-2.xlsx-3_Hotspots_exome-Unnamed_8
Genes (36): APOBR, ASB10, BAX, C9orf43, CAMTA2, CBFB, CDH1, COPB2, ELAVL3, ERBB2, FGFR2, FNDC4, FOXA1, GOLGA6L2, HECTD4, JPH4, KCNN3, KRTAP5-1, MAP3K1, MAPRE3, MUC12, NOTCH2, OR6C76, PIK3CA, POM121, PTEN, RBMX, RUNX1, SEPTIN10, SF3B1, SH3PXD2A, TAF1B, TBX3, THEM5, TP53, WASHC2A

Column: NIHMS625854-supplement-2.xlsx-3_Hotspots_exome-Unnamed_9
Genes (38): AKR1C8, APOBR, ASB10, BAX, C9orf43, CAMTA2, CBFB, CDH1, COPB2, ELAVL3, ERBB2, FGFR2, FNDC4, FOXA1, GOLGA6L2, H3C2, HECTD4, JPH4, KCNN3, KRTAP5-1, MAP3K1, MAPRE3, MUC12, NOTCH2, OR6C76, PIK3CA, POM121, PTEN, RBMX, RUNX1, SEPTIN10, SF3B1, SH3PXD2A, TAF1B, TBX3, THEM5, TMEM247, TP53

Column: NIHMS625854-supplement-2.xlsx-4_Regional_recurrence_exome-Unnamed_6
Genes (45): AKR1C8, APOBR, ARID1A, BAX, C9orf43, CBFB, CDH1, CDKN1B, CTCF, ELAVL3, ERBB2, FAM86B2, FBXW7, FOXA1, FRG1, GATA3, GOLGA6L2, GPS2, H3C2, HLA-DRB1, HS6ST1, JPH4, KMT2C, KRAS, MAP2K4, MAP3K1, MAPRE3, MTM1, MUC20, MYB, NCOR1, NRXN2, PIK3CA, PIK3R1, PTEN, RB1, RBMX, RUNX1, TAF1B, TBL1XR1, TBX3, THEM5, TMEM247, TP53, ZFP36L1

Column: NIHMS625854-supplement-2.xlsx-6_Hotspots_promoter-Unnamed_9
Genes (153): ADAMTS10, AGAP5, AGBL4, ALDH3A2, ALG10B, ANKRD53, AP2A1, AQP7, ARHGEF18, ARHGEF35, BCL2, BCL2L11, BCL6, BCL7A, C1orf159, C2CD3, CABLES2, CACNA1C, CCDC107, CCDC144A, CDC20, CDH18, CFAP418, CHLSN, CHMP3, COL11A1, CYLD, CYP4F2, DERL1, DHX16, DIAPH1, DIO2, DISP1, DLG2, DLX4, DNAH12, DNAJA2, DPH3, EEF1A1, EXOSC10, EZH2, FANK1, FCGR3B, FKBP9, FMC1, FMC1-LUC7L2, FTH1, GABRP, GALNT13, GNPTAB, GOLGA2, GPHRA, GTF3C5, HCN1, HERC2, HPF1, IFT172, IGFBP7, ILF2, INSR, INTS4, ISOC2, ITPR1, ITPR3, KALRN, KIF3A, KLRG1, LEPROTL1, LHX9, LRRC4C, LTV1, MAGEA3, MAP2K2, MAP3K13, MASTL, MED16, MED20, MEF2C, MGRN1, MPND, MRPS9, MYNN, NALCN, NCF1, NCOA7, NEK11, NIBAN3, NOMO1, NPAS3, NPEPPS, NPIPB12, NXPE1, OR2L2, OR2W3, OR9G1, OTUB1, OXNAD1, PACS1, PES1, PFN2, PGR, PLAGL1, PLEKHS1, PLPP4, POLR2D, POU5F1B, PRSS1, PSG5, RGPD8, RGS18, RNF10, RNF185, RPL13A, RPS27, RUNDC3B, SECISBP2, SETDB2, SLC12A2, SMG1, SMUG1, SP2, SWI5, TBC1D2B, TCF3, TCL1A, TEDC2, TENT4B, TERT, TMEM101, TNK2, TOB2, TPM3, TPSAB1, TPSB2, TRMT10C, TRPM4, TRPV4, TUBB8B, UBALD1, VCPIP1, WDR74, XBP1, YME1L1, ZDHHC14, ZDHHC16, ZNF28, ZNF324, ZNF705G, ZNF716, ZNF717, ZNF799, ZNF875, ZNG1A

Column: NIHMS625854-supplement-2.xlsx-6_Hotspots_promoter-Unnamed_10
Genes (157): ADAMTS10, AGAP5, AGBL4, ALDH3A2, ALG10B, ANKRD53, ANXA8L1, AP2A1, AQP7, ARHGEF18, ARHGEF35, BCL2, BCL2L11, BCL6, BCL7A, C1orf159, C2CD3, C8orf44-SGK3, CABLES2, CACNA1C, CCDC107, CCDC144A, CDC20, CDH18, CFAP418, CHLSN, CHMP3, COL11A1, CYLD, CYP4F2, DERL1, DHX16, DIAPH1, DIO2, DISP1, DLG2, DLX4, DNAH12, DNAJA2, DPH3, EEF1A1, EXOSC10, EZH2, FANK1, FCGR3B, FKBP9, FTH1, GABRP, GALNT13, GNPTAB, GOLGA2, GPHRA, GTF2I, GTF3C5, HCN1, HERC2, HPF1, IFT172, IGFBP7, ILF2, INSR, INTS4, ISOC2, ITPR1, ITPR3, KALRN, KIF3A, KLRG1, LENG9, LEPROTL1, LHX9, LRRC4C, LTV1, LUC7L2, MAGEA3, MAP2K2, MAP3K13, MASTL, MED16, MED20, MEF2C, MGRN1, MPND, MRPS9, MYNN, NALCN, NCF1, NCOA7, NEK11, NIBAN3, NOMO1, NPAS3, NPEPPS, NXPE1, OR2L2, OR2W3, OR9G1, OTUB1, OXNAD1, PACS1, PES1, PFN2, PGR, PLAGL1, PLEKHS1, PLPP4, POLR2D, POU5F1B, PRSS1, PSG5, RGPD8, RGS18, RNF10, RNF185, RPL13A, RPS27, RUNDC3B, SECISBP2, SETDB2, SLC12A2, SMG1, SMUG1, SP2, SWI5, TBC1D2B, TCF3, TCL1A, TEDC2, TENT4B, TERT, TMEM101, TNK2, TOB2, TPM3, TPSAB1, TPSB2, TPTE, TRMT10C, TRPM4, TRPV4, UBALD1, VCPIP1, WDR74, XBP1, YME1L1, ZDHHC14, ZDHHC16, ZNF28, ZNF324, ZNF488, ZNF705G, ZNF716, ZNF717, ZNF727, ZNF799, ZNF875, ZNG1A

Column: NIHMS625854-supplement-2.xlsx-7_Hotspots_5_UTR-Unnamed_9; NIHMS625854-supplement-2.xlsx-7_Hotspots_5_UTR-Unnamed_10
Genes (16): ALG10B, BCL2, BCL6, BCL7A, C1orf159, DERL1, DHX16, DLX4, EEF1A1, LRRC4C, PES1, PRELID2, RNF34, TBC1D31, TOB2, XBP1

Column: NIHMS625854-supplement-2.xlsx-8_Hotspots_3_UTR-Unnamed_9
Genes (18): API5, CALM1, CNTNAP5, CTNNA2, CYLD, DRD5, FCGR1A, FGF7, GLIPR1L2, HPCAL4, MAT2A, PCMTD1, PLCL1, RCN1, STAG3, TP53TG3D, ZFP41, ZNF208

Column: NIHMS625854-supplement-2.xlsx-8_Hotspots_3_UTR-Unnamed_10
Genes (19): API5, CALM1, CNTNAP5, CTNNA2, CYLD, DRD5, FCGR1A, FGF7, GLIPR1L2, HPCAL4, MAT2A, PCMTD1, PLCL1, RCN1, SRCIN1, STAG3, TP53TG3D, ZFP41, ZNF208

Column: NIHMS625854-supplement-2.xlsx-9_Regional_recurr_enhancer-Supplementary_Table_9_Regional_recurrence_in_enhancers
Genes (86): ABCG1, ANKZF1, ARRDC2, ASMTL, ATP1A1, ATP6V1H, BCL2L14, CD93, CDKN2D, CELF1, COQ2, CPSF7, CYBC1, DEFB116, DNAJC28, ECE1, EEIG1, EIF4G3, ELMO1, ETV6, EZR, FFAR2, FLI1, FSD1L, GIMAP1, GIMAP2, GIMAP4, GIMAP5, GIMAP8, GPAT3, GRAP2, GZF1, HMBOX1, HPSE, IL36RN, KCNAB2, KIAA1549, KLC2, LENG8, LILRA1, LILRA2, LILRB1, LILRB4, LIPE, MINDY1, MSI2, MTMR4, PARP9, PDE4A, PFKFB3, PHF11, PID1, PIK3R5, PLAC8, PPFIA2, PPM1E, RAPGEF1, RARA, RBM17, RGS19, RNF19B, RNF32, S1PR5, SEPTIN4, SF1, SGK1, SKIL, SLC25A25, SLC9A8, SMARCD3, SNRPN, SNX10, SPATA2, SVOPL, TAFA5, TMEM150B, TYMP, U2AF1L4, UPF2, WASHC2A, YPEL2, YWHAZ, ZMYND15, ZNF200, ZNF706, ZNG1B

Column: NIHMS625854-supplement-2.xlsx-9_Regional_recurr_enhancer-Unnamed_2
Genes (85): ABCG1, ANKZF1, ARRDC2, ASMTL, ATP1A1, ATP6V1H, BCL2L14, CD93, CDKN2D, CELF1, COQ2, CPSF7, CYBC1, DEFB116, DNAJC28, ECE1, EEIG1, EIF4G3, ELMO1, ETV6, EZR, FFAR2, FLI1, FSD1L, GIMAP1, GIMAP2, GIMAP4, GIMAP5, GIMAP8, GRAP2, GZF1, HMBOX1, HPSE, IL36RN, KCNAB2, KIAA1549, KLC2, LENG8, LILRA1, LILRA2, LILRB1, LILRB4, LIPE, MINDY1, MSI2, MTMR4, PARP9, PDE4A, PFKFB3, PHF11, PID1, PIK3R5, PLAC8, PPFIA2, PPM1E, RAPGEF1, RARA, RBM17, RGS19, RNF19B, RNF32, S1PR5, SEPTIN4, SF1, SGK1, SKIL, SLC25A25, SLC9A8, SMARCD3, SNRPN, SNURF, SNX10, SPATA2, SVOPL, TAFA5, TMEM150B, TYMP, U2AF1L4, UPF2, YPEL2, YWHAZ, ZMYND15, ZNF200, ZNF706, ZNG1B

Column: NIHMS625854-supplement-2.xlsx-10_Regional_recurr_promoter-Supplementary_Table_10_Regional_recurrence_in_promoters
Genes (11): ALG11, FMC1, GOLGA2, H2BC18, HERC2, P2RY14, PLEKHS1, TERT, TPSAB1, WDR74, ZNF773

Column: NIHMS625854-supplement-2.xlsx-10_Regional_recurr_promoter-Unnamed_2
Genes (11): ALG11, GOLGA2, H2BC18, HERC2, P2RY14, PLEKHS1, PSMB3, TERT, TPSAB1, WDR74, ZNF773

Column: NIHMS625854-supplement-2.xlsx-11_Regional_recurr_5_UTR-Supplementary_Table_11_Regional_recurrence_in_5_UTRs
Genes (91): ACOT6, ACSBG2, ALG10, ALG10B, ANKRD11, ARHGAP20, B4GALT2, BCL6, C1orf159, CALCOCO1, CDO1, CENPN, CHFR, CNTN1, CSNK1A1L, CTRL, CYTH2, DCTN4, DHX16, DLGAP5, DTL, EIF4A2, ELP1, EPHA5, ETF1, FCER1A, FRMD4B, FTSJ3, GRID2, GSTCD, HSD11B1L, IDH3G, IFT80, ITGA5, ITIH1, KCTD10, KCTD21, KLRC1, LEPROTL1, LRRC23, MAP1S, MCRS1, MDH1, MICOS13, MTCL1, MUC4, MYC, MYCBP, NCALD, NFE2L2, NLRP11, NMRAL1, NR5A1, PCF11, PKNOX2, PRELID2, PREPL, PRKAG1, PSPH, PTBP1, PTDSS1, PTPN4, RAB1B, RACK1, RARG, RASGRP4, RDH8, RERG, RNH1, RPLP0, SARS2, SDHD, SERPINI1, SGK1, SH2D5, SPIDR, SRSF5, STARD13, STK31, SYNPR, TEDC2, TPSAB1, UMPS, VCF1, VHL, VIPAS39, VWA1, WDR74, ZBTB49, ZFP14, ZNF236

Column: NIHMS625854-supplement-2.xlsx-11_Regional_recurr_5_UTR-Unnamed_2
Genes (93): ACOT6, ACSBG2, ALG10, ALG10B, ANKRD11, ARHGAP20, B4GALT2, BCL6, C1orf159, CALCOCO1, CCDC177, CDO1, CENPN, CHFR, CNTN1, CSNK1A1L, CTRL, CYTH2, DCTN4, DHX16, DLGAP5, DTL, EIF4A2, ELP1, EPHA5, ETF1, FCER1A, FRMD4B, FTSJ3, GRID2, GSTCD, HSD11B1L, IDH3G, IFT80, ITGA5, ITIH1, KCTD10, KCTD21, KLRC1, LEPROTL1, LRRC23, MAP1S, MCRS1, MDH1, MICOS13, MTCL1, MUC4, MYC, MYCBP, NCALD, NFE2L2, NLRP11, NMRAL1, NR5A1, PCF11, PKNOX2, PRELID2, PREPL, PRKAG1, PRR33, PSPH, PTBP1, PTDSS1, PTPN4, RAB1B, RACK1, RARG, RASGRP4, RDH8, RERG, RNH1, RPLP0, SARS2, SDHD, SERPINI1, SGK1, SH2D5, SPIDR, SRSF5, STARD13, STK31, SYNPR, TEDC2, TPSAB1, UMPS, VCF1, VHL, VIPAS39, VWA1, WDR74, ZBTB49, ZFP14, ZNF236

Column: NIHMS625854-supplement-2.xlsx-13_TFBS_disruption_promoter-Unnamed_4
Genes (62): A1CF, ABHD11, ACMSD, ACSM2A, AK4, ANKS1A, ATP11C, ATP13A4, BLTP1, C17orf100, CFLAR, CSDE1, DDX3X, DIAPH1, DNAH9, ELAPOR2, ERLIN2, FOXK1, GLYCTK, GPD2, GTPBP4, HBB, HECW1, HTR4, KATNB1, KRT4, LHX6, LYSMD1, MED31, MEF2C, MEGF8, MGAM, MROH5, MROH6, MUC7, MYL1, NPAS2, NYAP2, OR4M1, PDE2A, PDZD2, PLG, POU2F3, PTPN1, RAP1GAP, RAPGEF4, RHEX, RIC3, RIMBP2, SCNM1, SDHD, SLC6A13, SNRNP200, SPATA2, TAF11, TIMM8B, TLN2, TMEM131L, TMEM64, UNC13A, ZNF227, ZNF324

Column: NIHMS625854-supplement-2.xlsx-13_TFBS_disruption_promoter-Unnamed_9
Genes (60): A1CF, ABHD11, ACMSD, ACSM2A, AK4, ANKS1A, ATP11C, ATP13A4, BLTP1, CCDC182, CFLAR, CSDE1, DDX3X, DIAPH1, DNAH9, ELAPOR2, ERLIN2, FOXK1, GLYCTK, GPD2, GTPBP4, HBB, HECW1, HTR4, KATNB1, KRT4, LHX6, LYSMD1, MED31, MEF2C, MEGF8, MGAM, MROH5, MROH6, MUC7, MYL1, NPAS2, NYAP2, OR4M1, PDE2A, PDZD2, PLG, POU2F3, PTPN1, RAP1GAP, RAPGEF4, RIC3, RIMBP2, SDHD, SLC6A13, SNRNP200, SPATA2, TAF11, TIMM8B, TLN2, TMEM131L, TMEM64, UNC13A, ZNF227, ZNF324

Column: NIHMS625854-supplement-2.xlsx-14_TFBS_disruption_5_UTR-Unnamed_4
Genes (10): CNR1, ERLIN2, LRRC4C, MED31, PES1, PHF8, RHEX, SDHD, TAF11, TMEM200A

Column: NIHMS625854-supplement-2.xlsx-14_TFBS_disruption_5_UTR-Unnamed_9
Genes (9): CNR1, ERLIN2, LRRC4C, MED31, PES1, PHF8, SDHD, TAF11, TMEM200A

Column: NIHMS625854-supplement-2.xlsx-15_TFBS_creation_promoter-Unnamed_4; NIHMS625854-supplement-2.xlsx-15_TFBS_creation_promoter-Unnamed_9
Genes (6): ANKRD53, PCK1, PKP3, PLA2G6, PSME1, TERT

Column: NIHMS625854-supplement-2.xlsx-17_Hotspot_Individual-Unnamed_11
Genes (41): ADAMTS10, AGAP5, ALDH3A2, ANKRD30BL, CHLSN, CYLD, DISP1, DNAH12, EXOSC10, FANK1, IFT172, ISOC2, ITPR1, MAP2K2, MAP3K13, MED20, MYOZ3, NCOA7, NEK11, NIBAN3, NPEPPS, OR9G1, OTUB1, PACS1, PFN2, PLAGL1, PLEKHS1, POU5F1B, PRSS1, RAI14, RNF34, SNTG2, STAG3, TBC1D31, TERT, TMEM101, TPSB2, TUBB8B, WASHC2A, ZNF28, ZNF717

Column: NIHMS625854-supplement-2.xlsx-17_Hotspot_Individual-Unnamed_12
Genes (46): ADAMTS10, AGAP5, ALDH3A2, ANKRD30BL, CHLSN, CYLD, DISP1, DNAH12, EXOSC10, FANK1, IFT172, ISOC2, ITPR1, MAP2K2, MAP3K13, MED20, MYOZ3, NCOA7, NEK11, NIBAN3, NPEPPS, OR9G1, OTUB1, PACS1, PADI2, PADI4, PFN2, PLAGL1, PLEKHS1, POU5F1B, PRSS1, RAI14, RNF34, SNTG2, SRCIN1, STAG3, TBC1D31, TERT, TMEM101, TPSB2, ZNF100, ZNF28, ZNF429, ZNF493, ZNF708, ZNF717

Column: NIHMS625854-supplement-2.xlsx-18_Regional_recurr_individual-Unnamed_2
Genes (882): A2M, AACS, ABCB8, ABCB9, ABCC10, ABCG5, ABHD17A, ABI3BP, ABL2, ABLIM1, ACOX3, ADAMTS10, ADAMTS18, ADCY2, ADD3, ADGB, ADGRB3, ADGRD1, AFF4, AGAP5, AGFG1, AGO2, AGPAT3, AHR, AHRR, AIF1L, AKAP1, AKAP13, AKR1A1, ALB, ALDH1A1, ALDH1L1, ALG10B, ALLC, AMER3, AMFR, AMPH, ANHX, ANK3, ANKRD18B, ANKRD28, AP2B1, APOL2, AQP4, AQP7, ARHGAP15, ARHGAP22, ARHGAP35, ARHGEF28, ARID2, ARID4B, ARL14EPL, ARMC3, ARMC8, ARRDC2, ARSH, ASB17, ASCC2, ASCL2, ASTN2, ATL2, ATP13A3, ATP13A5, ATP2A2, ATP2B1, ATP6V1E1, ATP6V1H, AVEN, AXDND1, BACH2, BAG3, BBS12, BDKRB1, BEST1, BIRC2, BNIP2, BPHL, BRSK1, BTBD7, BTF3L4, BTNL9, C19orf18, C1QTNF1, C1orf21, C2orf68, C4BPB, C6, C7, C7orf33, C9, C9orf85, CA10, CAB39, CADM1, CALB1, CALCOCO1, CALD1, CAMK1D, CAPRIN1, CATSPERD, CBLN2, CBX3, CCDC102B, CCDC107, CCDC141, CCDC172, CCDC60, CCDC7, CCDC85A, CCL7, CCSER1, CD1A, CD200R1, CD34, CD46, CD6, CD74, CDC7, CDH10, CDH18, CDH20, CDH4, CDHR1, CEACAM3, CELF1, CENPC, CEP15, CEP170, CEP85, CERT1, CFHR2, CFL1, CFTR, CHD7, CHMP7, CHRDL2, CHRM2, CIITA, CKAP4, CKAP5, CKLF, CKLF-CMTM1, CLIP4, CLPTM1L, CLRN1, CLSTN3, CLUL1, CMKLR2, CNN3, CNOT2, CNOT7, CNTN6, CNTNAP2, COBLL1, COL16A1, COL17A1, COL19A1, COL3A1, COPG1, COQ3, COX20, CPLX2, CPLX3, CPNE3, CPTP, CRACD, CREM, CRYZ, CS, CSF2RA, CSGALNACT1, CSMD3, CST8, CTNNA2, CUL3, CUZD1, CXCR2, CYBC1, CYP2A6, CYP2C18, CYP4F3, CYRIA, DAB2, DAOA, DAW1, DBNL, DCAF4L1, DCAF6, DCDC1, DCN, DCTN4, DDIAS, DDX60L, DGKB, DGKG, DHX8, DIO2, DKK2, DLGAP1, DNAH2, DNAI3, DNAI7, DNAJC16, DNAJC2, DNAJC28, DNAJC5B, DNASE1, DNMT1, DOCK9, DOK2, DOK6, DPF3, DST, DTHD1, DUSP22, DVL2, DYNAP, ECE1, ECHDC2, EED, EFTUD2, EIF2D, EIF3A, EIF3H, EIF4E3, EIF4ENIF1, EIF4G3, ELK3, EMB, EML4, EMP1, ENHO, EOLA2, EPB41L3, EPC2, EPHA10, EPHA6, EPM2AIP1, EPSTI1, ERBB3, ERCC1, ERCC6L2, ERP29, ETV1, EVI5L, EVX1, F10, F8, FAH, FAM133A, FAM169A, FAM181A, FAM3D, FAM76B, FANCD2, FASLG, FBRS, FBXO10, FBXW2, FGF13, FGG, FHL2, FIG4, FLI1, FMC1-LUC7L2, FMN1, FMN2, FMR1, FOLH1, FOXK2, FOXO1, FREM1, FRG1, FRMD4B, FRMD6, FST, FSTL1, FUT8, FYN, FYRD1, FZD1, G3BP2, GABBR1, GABRG2, GAD1, GALNT13, GALNT8, GALNT9, GAS2, GBE1, GHITM, GHR, GIMAP8, GINS1, GLUL, GLYAT, GNAT1, GNB1, GNPDA1, GOLM2, GPAM, GPLD1, GPM6A, GPR176, GPR27, GPR34, GPR45, GPR55, GRAMD1B, GRK5, GSTO2, GTF2IRD1, GTF2IRD2, H2AC6, HAND2, HAVCR2, HDAC9, HDGFL3, HEATR6, HECTD1, HECTD4, HERC5, HERC6, HES2, HEXD, HEXIM1, HHLA1, HIPK1, HLX, HOOK1, HOXD3, HSD17B12, HSD17B4, HSPA5, HYAL1, HYPK, IFRD1, IFT140, IGDCC3, IGDCC4, IGHMBP2, IGSF21, IL15, IL21R, IL33R, INHBA, INMT, INSIG2, INTS12, INTS4, IQCF3, IQGAP1, IQGAP2, IQGAP3, IRAK3, IRF2BPL, ITFG1, ITGA5, ITGB1, ITGB6, ITIH5, ITPKB, IYD, JAKMIP1, JAKMIP2, JAKMIP3, KALRN, KANK2, KANSL1L, KCNH1, KCNJ15, KCNN4, KCTD15, KDM3A, KDM5A, KDM5B, KIAA0825, KIF13B, KIR2DS4, KIT, KLHL24, KLK6, KLRD1, KLRG1, KMO, KNG1, KRTAP22-2, KRTAP25-1, KRTAP6-3, KRTAP9-9, KYNU, LAD1, LAP3, LARS1, LEF1, LHX5, LILRA5, LILRB4, LINGO2, LMNA, LMO3, LPO, LRFN3, LRRC1, LRRC4C, LURAP1L, LYNX1, LYST, MAG, MAGEC2, MAGI2, MALRD1, MAML2, MAN2C1, MAP4K3, MARCHF1, MBD5, MBNL1, MBNL3, MBP, MBTD1, MBTPS1, MC1R, MDGA2, MDN1, MED20, METTL2B, MFAP3L, MIA3, MIB1, MIDN, MKRN3, MMP21, MMP8, MPDZ, MRE11, MRPS9, MS4A4A, MS4A6E, MSANTD4, MSH4, MSR1, MSRA, MTA3, MTERF2, MTMR4, MUC16, MUC19, MUC3A, MUS81, MXI1, MYCT1, MYEOV, MYL6B, MYNN, MYO18A, MYO18B, MYO3B, MYO5B, MYRFL, MYSM1, MYT1L, NAP1L1, NAP1L3, NARF, NAV3, NCK2, NCOA2, NCOR1, NDUFA12, NDUFAF7, NDUFV2, NEFM, NEK10, NELL2, NET1, NF1, NFE2L2, NFIA, NFIB, NGEF, NHLH2, NIPA1, NKRF, NKX1-1, NLRP11, NLRP8, NOG, NOL4, NOX4, NPEPPS, NPTN, NR0B1, NR1H3, NR1I2, NRCAM, NRDC, NRXN1, NSG1, NSMCE2, NTM, NUP42, NUP93, OCIAD1, OGFOD2, OGFOD3, OLFM1, ONECUT1, ONECUT2, OPRK1, OR10G7, OR10G9, OR1M1, OR2AP1, OR2M7, OR2T33, OR51E2, OR8B12, OR8H3, OR9G1, ORC2, ORMDL3, OSBPL10, OSBPL9, OSGEPL1, OTOGL, OTUD6B, OXNAD1, P2RY10, P4HA1, PA2G4, PACSIN2, PADI2, PADI4, PAEP, PAG1, PAH, PAMR1, PAQR3, PARP4, PAX2, PAX5, PCF11, PCGF1, PCGF5, PCM1, PCMTD1, PDE11A, PDE4DIP, PDLIM3, PDS5A, PDZD2, PEG3, PFN2, PGA5, PHGDH, PHKB, PHLPP2, PIBF1, PIGB, PIK3C3, PIK3CD, PITRM1, PIWIL1, PKDCC, PLAGL1, PLCB1, PLCXD1, PLCXD2, PLEKHG2, PLEKHG7, PLEKHS1, PLS3, PLXNA2, POC1B, POLK, POLR3G, POTED, POU3F3, PPM1E, PPP1R3D, PRDM1, PRELID3B, PREX2, PRLR, PROX1, PRPF40A, PRR16, PRR23E, PRR27, PRR5L, PRSS16, PRSS38, PSG6, PSMA5, PSMA8, PTBP2, PTDSS1, PTPN4, PTRH2, PUM1, PYGL, R3HDM2, RAB20, RAB31, RAB5A, RABGAP1, RAD51C, RAP2C, RAPGEF6, RARS2, RASGRP1, RASGRP4, RBFOX3, RBM46, RBM47, RC3H1, RDX, RGS7, RIOK3, RLIM, RNASEL, RNF10, RNF125, RNF19A, RNFT1, ROBO2, ROBO3, RPA1, RPL17, RPL38, RPL4, RPL6, RPS6KB1, RPS9, RPUSD2, RSBN1L, RSRC2, RTL4, RUNDC3B, RUNX1T1, RYR3, S100B, S1PR2, SACK1A, SACM1L, SAMD12, SATB1, SATB2, SCD, SCGB3A2, SCN3B, SDCBP, SEC61A2, SEH1L, SEMA3E, SEMA4D, SEMA5B, SEMA6C, SEMA6D, SEPTIN11, SEPTIN4, SEPTIN5, SERPINI1, SETD5, SETDB1, SEZ6, SH2B1, SH3BGRL3, SH3GL3, SH3GLB2, SH3PXD2A, SH3TC2, SHISA7, SIPA1L1, SKAP2, SLC12A7, SLC16A9, SLC18A2, SLC18A3, SLC1A6, SLC24A5, SLC25A24, SLC25A32, SLC27A6, SLC2A11, SLC2A2, SLC39A12, SLC39A3, SLC44A5, SLC4A5, SLC4A8, SLC68A1, SLC6A15, SLC7A7, SLC8A1, SLC9B2, SLIT2, SLIT3, SLU7, SMAD9, SMARCD3, SMCHD1, SMNDC1, SMURF1, SNAI2, SNED1, SNF8, SNRPN, SNURF, SNX13, SOAT1, SORCS1, SOX13, SP100, SPA17, SPARC, SPATA4, SPI1, SPIRE2, SPRR2E, SPTB, SQLE, STAB2, STAG3, STARD7, STEAP1B, STK17B, STXBP5, SULF1, SULF2, SULT1B1, SULT1C2, SYBU, SYCP2, SYN2, SYNE1, SYNE3, SYP, SYT3, SYT5, TAF4, TAFA1, TBC1D31, TBC1D32, TBCA, TBX1, TCF4, TCP10L, TENM2, TENT4B, TEP1, TERT, TEX11, TEX35, TF, TGFBRAP1, TGM4, TGM6, THADA, THNSL2, TK2, TLR6, TMEM196, TMEM225, TMEM243, TMEM67, TMEM74, TMTC4, TNFRSF8, TNR, TNRC6A, TNRC6B, TOP6BL, TOR3A, TP53I11, TP63, TP73, TPBG, TPO, TPR, TPSAB1, TRAF1, TRAP1, TRIM16, TRIM5, TRIM55, TRIM68, TRIO, TRIP12, TRPC5, TRPC6, TRPM4, TRPM6, TRPM8, TRPV2, TSC22D3, TSLIG2, TTC19, TTC5, TTC6, TTI2, TUBB8B, TUBD1, TUSC3, UBB, UBE2Q1, UBE4B, UBN2, UIMC1, UMOD, UNC79, UPF2, URI1, USP24, USP39, USP54, UTP18, VCAN, VEPH1, VGLL3, VHL, VIM, VIRMA, VIT, VMP1, VPS29, VSTM5, WDFY3, WDR74, WEE2, WNT5B, WWC2, WWP1, XKR6, YARS1, YBX3, YIPF6, YJU2B, YTHDF1, ZBTB20, ZBTB5, ZCCHC7, ZDHHC15, ZFAND1, ZFC3H1, ZFHX4, ZFP57, ZFPL1, ZFYVE28, ZIC1, ZIC2, ZIC4, ZIC5, ZIM2, ZMAT3, ZNF141, ZNF248, ZNF260, ZNF28, ZNF280D, ZNF3, ZNF329, ZNF33B, ZNF391, ZNF415, ZNF423, ZNF428, ZNF485, ZNF585A, ZNF667, ZNF683, ZNF705G, ZNF831, ZNF852, ZNF875, ZNF90, ZP1, ZPLD1, ZSCAN1, ZSCAN18, ZWILCH

Column: NIHMS625854-supplement-2.xlsx-18_Regional_recurr_individual-Unnamed_4
Genes (893): A2M, AACS, ABCB8, ABCB9, ABCC10, ABCG5, ABHD17A, ABI3BP, ABL2, ABLIM1, ACOX3, ADAMTS10, ADAMTS18, ADCY2, ADD3, ADGB, ADGRB3, ADGRD1, AFF4, AGAP5, AGFG1, AGO2, AGPAT3, AHR, AHRR, AIF1L, AKAP1, AKAP13, AKR1A1, ALB, ALDH1A1, ALDH1L1, ALG10B, ALLC, AMER3, AMFR, AMPH, ANHX, ANK3, ANKRD18B, ANKRD28, AP2B1, APOL2, AQP4, AQP7, ARHGAP15, ARHGAP22, ARHGAP35, ARHGEF28, ARID2, ARID4B, ARL14EPL, ARMC3, ARMC8, ARRDC2, ARSH, ASB17, ASCC2, ASCL2, ASTN2, ATL2, ATP13A3, ATP13A5, ATP2A2, ATP2B1, ATP6V1E1, ATP6V1H, AVEN, AXDND1, BACH2, BAG3, BBS12, BDKRB1, BEST1, BIRC2, BNIP2, BPHL, BRINP3, BRSK1, BTBD7, BTF3L4, BTNL9, C19orf18, C1QTNF1, C1orf21, C2orf68, C4BPB, C6, C7, C7orf33, C9, C9orf85, CA10, CAB39, CADM1, CALB1, CALCOCO1, CALD1, CAMK1D, CAPRIN1, CATSPERD, CBLN2, CBX3, CCDC102B, CCDC107, CCDC141, CCDC172, CCDC177, CCDC60, CCDC7, CCDC85A, CCL7, CCSER1, CD1A, CD200R1, CD34, CD46, CD6, CD74, CDC7, CDH10, CDH18, CDH20, CDH4, CDHR1, CEACAM3, CELF1, CENPC, CEP15, CEP170, CEP85, CERT1, CFHR2, CFL1, CFTR, CHD7, CHMP7, CHN2, CHRDL2, CHRM2, CIITA, CKAP4, CKAP5, CKLF, CKLF-CMTM1, CLIP4, CLPTM1L, CLRN1, CLSTN3, CLUL1, CMKLR2, CNN3, CNOT2, CNOT7, CNTN6, CNTNAP2, COBLL1, COL16A1, COL17A1, COL19A1, COL3A1, COPG1, COQ3, COX20, CPLX2, CPLX3, CPNE3, CPTP, CRACD, CREM, CRYZ, CS, CSF2RA, CSGALNACT1, CSMD3, CST8, CTNNA2, CUL3, CUZD1, CXCR2, CYBC1, CYP2A6, CYP2C18, CYP4F3, CYRIA, DAB2, DACH1, DAOA, DAW1, DBNL, DCAF4L1, DCAF6, DCDC1, DCN, DCTN4, DDIAS, DDX60L, DGKB, DGKG, DHX8, DIO2, DKK2, DLGAP1, DNAH2, DNAI3, DNAI7, DNAJC16, DNAJC2, DNAJC28, DNAJC5B, DNASE1, DNMT1, DOCK9, DOK2, DOK6, DPF3, DST, DTHD1, DUSP22, DVL2, DYNAP, ECE1, ECHDC2, EED, EFTUD2, EIF2D, EIF3A, EIF3H, EIF4E3, EIF4ENIF1, EIF4G3, ELK3, EMB, EML4, EMP1, ENHO, EOLA2, EPB41L3, EPC2, EPHA10, EPHA6, EPM2AIP1, EPSTI1, ERBB3, ERCC1, ERCC6L2, ERP29, ETV1, EVI5L, EVX1, F10, F8, FAH, FAM133A, FAM169A, FAM181A, FAM3D, FAM76B, FANCD2, FASLG, FBRS, FBXO10, FBXW2, FGF13, FGG, FHL2, FIG4, FLI1, FMN1, FMN2, FMR1, FOLH1, FOXK2, FOXO1, FREM1, FRG1, FRMD4B, FRMD6, FST, FSTL1, FUT8, FYN, FYRD1, FZD1, G3BP2, GABBR1, GABRG2, GAD1, GALNT13, GALNT8, GALNT9, GAS2, GBE1, GHITM, GHR, GIMAP8, GINS1, GLUL, GLYAT, GNAT1, GNB1, GNPDA1, GOLM2, GPAM, GPLD1, GPM6A, GPR176, GPR27, GPR34, GPR45, GPR55, GRAMD1B, GRK5, GSTO2, GTF2IRD1, GTF2IRD2, H2AC6, H4C4, HAND2, HAVCR2, HDAC9, HDGFL3, HEATR6, HECTD1, HECTD4, HERC5, HERC6, HES2, HEXD, HEXIM1, HHLA1, HIPK1, HLX, HOOK1, HOXD3, HSD17B12, HSD17B4, HSPA5, HYAL1, HYPK, IFRD1, IFT140, IGDCC3, IGDCC4, IGHMBP2, IGSF21, IKBKG, IL15, IL21R, IL33R, INHBA, INMT, INSIG2, INTS12, INTS4, IQCF3, IQGAP1, IQGAP2, IQGAP3, IRAK3, IRF2BPL, ITFG1, ITGA5, ITGB1, ITGB6, ITIH5, ITPKB, IYD, JAKMIP1, JAKMIP2, JAKMIP3, KALRN, KANK2, KANSL1L, KCNH1, KCNJ15, KCNN4, KCTD15, KDM3A, KDM5A, KDM5B, KIAA0825, KIF13B, KIR2DS4, KIT, KLHL24, KLK6, KLRD1, KLRG1, KMO, KNG1, KRTAP22-2, KRTAP25-1, KRTAP6-3, KRTAP9-9, KYNU, LAD1, LAP3, LARS1, LEF1, LHX5, LILRA5, LILRB4, LINGO2, LMNA, LMO3, LPO, LRFN3, LRRC1, LRRC4C, LUC7L2, LURAP1L, LYNX1, LYST, MAG, MAGEC2, MAGI2, MAGIX, MALRD1, MAML2, MAN2C1, MAP4K3, MBD5, MBNL1, MBNL3, MBP, MBTD1, MBTPS1, MC1R, MDGA2, MDN1, MED20, METTL2B, MFAP3L, MIA3, MIB1, MIDN, MKRN3, MMP21, MMP8, MPDZ, MRE11, MRPS9, MS4A4A, MS4A6E, MSANTD4, MSH4, MSR1, MSRA, MTA3, MTERF2, MTMR4, MUC16, MUC19, MUC3A, MUS81, MXI1, MYCT1, MYEOV, MYL6B, MYNN, MYO18A, MYO18B, MYO3B, MYO5B, MYRFL, MYSM1, MYT1L, NAP1L1, NAP1L3, NARF, NAV3, NBPF9, NCK2, NCOA2, NCOA4, NCOR1, NDUFA12, NDUFAF7, NDUFV2, NEFM, NEK10, NELL2, NET1, NF1, NFE2L2, NFIA, NFIB, NGEF, NHLH2, NIPA1, NKRF, NKX1-1, NLRP11, NLRP8, NOG, NOL4, NOX4, NPEPPS, NPTN, NR0B1, NR1H3, NR1I2, NRCAM, NRDC, NRXN1, NSG1, NSMCE2, NTM, NUP42, NUP93, OCIAD1, OGFOD2, OGFOD3, OLFM1, ONECUT1, ONECUT2, OPRK1, OR10G7, OR10G9, OR1M1, OR2AP1, OR2M7, OR2T33, OR4Q2, OR51E2, OR8B12, OR8H3, OR9G1, ORC2, ORMDL3, OSBPL10, OSBPL9, OSGEPL1, OTOGL, OTUD6B, OXNAD1, P2RY10, P4HA1, PA2G4, PACSIN2, PADI2, PADI4, PAEP, PAG1, PAH, PAMR1, PAQR3, PARP4, PAX2, PAX5, PCF11, PCGF1, PCGF5, PCM1, PCMTD1, PDE11A, PDE4DIP, PDLIM3, PDS5A, PDZD2, PEG3, PFN2, PGA5, PHGDH, PHKB, PHLPP2, PIBF1, PIGB, PIK3C3, PIK3CD, PITRM1, PIWIL1, PKDCC, PLAGL1, PLCB1, PLCXD1, PLCXD2, PLEKHG2, PLEKHG7, PLEKHS1, PLS3, PLXNA2, POC1B, POLK, POLR3G, POTED, POU3F3, PPM1E, PPP1R3D, PRAMEF11, PRDM1, PRELID3B, PREX2, PRLR, PROX1, PRPF40A, PRR16, PRR23E, PRR27, PRR5L, PRSS16, PRSS38, PSG6, PSMA5, PSMA8, PTBP2, PTDSS1, PTPN4, PTRH2, PUM1, PYGL, R3HDM2, RAB20, RAB31, RAB5A, RABGAP1, RAD51C, RAP2C, RAPGEF6, RARS2, RASGRP1, RASGRP4, RBAK, RBFOX3, RBM46, RBM47, RC3H1, RDX, RGS7, RIOK3, RLIM, RNASEL, RNF10, RNF125, RNF19A, RNFT1, ROBO2, ROBO3, RPA1, RPL17, RPL38, RPL4, RPL6, RPS6KB1, RPS9, RPUSD2, RSBN1L, RSRC2, RTL4, RUNDC3B, RUNX1T1, RYR3, S100B, S1PR2, SACK1A, SACM1L, SAMD12, SATB1, SATB2, SCD, SCGB3A2, SCN3B, SDCBP, SDIM1, SEC61A2, SEH1L, SEMA3E, SEMA4D, SEMA5B, SEMA6C, SEMA6D, SERPINI1, SETD5, SETDB1, SEZ6, SH2B1, SH3BGRL3, SH3GL3, SH3GLB2, SH3PXD2A, SH3TC2, SHISA7, SIPA1L1, SKAP2, SLC12A7, SLC16A9, SLC18A2, SLC18A3, SLC1A6, SLC24A5, SLC25A24, SLC25A32, SLC27A6, SLC2A11, SLC2A2, SLC39A12, SLC39A3, SLC44A5, SLC4A5, SLC4A8, SLC68A1, SLC6A15, SLC7A7, SLC8A1, SLC9B2, SLIT2, SLIT3, SLU7, SMAD9, SMARCD3, SMCHD1, SMNDC1, SMURF1, SNAI2, SNED1, SNF8, SNRPN, SNURF, SNX13, SOAT1, SORCS1, SOX13, SP100, SPA17, SPARC, SPATA4, SPI1, SPIRE2, SPRR2E, SPTB, SQLE, STAB2, STAG3, STARD7, STEAP1B, STK17B, STXBP5, SULF1, SULF2, SULT1B1, SULT1C2, SYBU, SYCP2, SYN2, SYNE1, SYNE3, SYP, SYT3, SYT5, TAF4, TAFA1, TBC1D31, TBC1D32, TBCA, TBX1, TCF4, TCP10L, TENM2, TENT4B, TEP1, TERT, TEX11, TEX35, TF, TGFBRAP1, TGM4, TGM6, THADA, THNSL2, TK2, TLR6, TMEM196, TMEM225, TMEM243, TMEM67, TMEM74, TMTC4, TNFRSF8, TNR, TNRC6A, TNRC6B, TOP6BL, TOR3A, TP53I11, TP63, TP73, TPBG, TPO, TPR, TPSAB1, TPTE, TRAF1, TRAP1, TRIM16, TRIM5, TRIM55, TRIM68, TRIO, TRIP12, TRPC5, TRPC6, TRPM4, TRPM6, TRPM8, TRPV2, TSC22D3, TSLIG2, TTC19, TTC5, TTC6, TTI2, TUBD1, TUSC3, UBB, UBE2Q1, UBE4B, UBN2, UIMC1, UMOD, UNC79, UPF2, URI1, USP24, USP39, USP54, UTP18, VCAN, VEPH1, VGLL3, VHL, VIM, VIRMA, VIT, VMP1, VPS29, VSTM5, WDFY3, WDR74, WEE2, WNT5B, WWC2, WWP1, XKR6, YARS1, YBX3, YIPF6, YJU2B, YTHDF1, ZBTB20, ZBTB5, ZCCHC7, ZDHHC15, ZFAND1, ZFC3H1, ZFHX4, ZFP57, ZFPL1, ZFYVE28, ZIC1, ZIC2, ZIC4, ZIC5, ZIM2, ZMAT3, ZNF141, ZNF248, ZNF260, ZNF28, ZNF280D, ZNF3, ZNF329, ZNF33B, ZNF391, ZNF415, ZNF423, ZNF428, ZNF485, ZNF488, ZNF585A, ZNF595, ZNF667, ZNF683, ZNF705G, ZNF831, ZNF852, ZNF875, ZNF90, ZP1, ZPLD1, ZSCAN1, ZSCAN18, ZWILCH
